Source: Rummagene, which extracts columns of genes from supplementary tables. Genes are given as human symbols even where the study used another organism, and not in the table's order.

Genes (18): ANXA13, ANXA3, ANXA4, ANXA5, CTSB, DMBT1, ELANE, LGALS4, LMAN1, LTBP2, LTBP3, MMP14, MXRA5, REG4, S100A6, S100A8, S100A9, SERPINH1
Column: mmc2.xlsx-Table_S5_Tumor_vs_NAT_DEP-Unnamed_2

Genes (76): ABI3BP, ADAMTSL1, ADAMTSL3, ADAMTSL4, AEBP1, AGRN, AMBP, ANGPTL6, BGN, CHRD, COL11A2, COL14A1, COL15A1, COL16A1, COL18A1, COL19A1, COL21A1, COL23A1, COL28A1, COL2A1, COL4A2, COL4A5, COL4A6, COL6A1, COL6A2, COL6A3, COL6A5, COL6A6, CXCL13, DCN, DPT, ECM1, EGFL7, EMILIN1, EMILIN3, FBN1, FBN2, FBN3, HAPLN1, HCFC1, HMCN2, HPX, HSPG2, ITIH1, ITIH2, ITIH5, LAMA2, LAMA3, LAMA4, LAMA5, LAMB1, LAMB2, LAMC1, LUM, MATN2, MFAP4, MFAP5, MGP, MMP23B, MMRN1, MMRN2, NID1, NID2, PODN, PRELP, SBSPON, SERPINA1, SERPINA3, SLPI, SRPX, TGM2, TINAGL1, TNXB, VWA1, VWF, WNT2B
Column: mmc2.xlsx-Table_S5_Tumor_vs_NAT_DEP-Unnamed_8

Genes (27): ABI3BP, ANXA1, ANXA11, ANXA2, ANXA4, ANXA5, ANXA6, ASPN, BGN, COL14A1, COL15A1, COL18A1, DCN, DPT, F13A1, HMCN2, ITIH5, LUM, MATN2, MFAP4, NID2, OGN, PODN, PRELP, SBSPON, TGM2, TNXB
Column: mmc2.xlsx-Table_S6_PCC-NOS_vs_Rest_DEP-Unnamed_2

Genes (16): COL12A1, CTSG, F9, FGG, FN1, LGALS9, LOXL2, LTBP3, MFGE8, MGP, MXRA5, PLG, SERPINC1, SERPIND1, SERPINF2, SFRP2
Column: mmc2.xlsx-Table_S6_PCC-NOS_vs_Rest_DEP-Unnamed_8

Genes (2286): A2M, A2ML1, AAK1, AARS1, AARS2, ABCA13, ABCC1, ABCD3, ABCE1, ABCF1, ABCF2, ABCF3, ABHD12, ABHD16A, ABI1, ABI2, ABI3BP, ABR, ACAA2, ACAD8, ACAD9, ACADM, ACADVL, ACAP1, ACAT1, ACAT2, ACLY, ACO2, ACOT9, ACOX1, ACSL1, ACSL3, ACSL4, ACSL5, ACSS2, ACTA1, ACTA2, ACTB, ACTC1, ACTG1, ACTL6A, ACTN1, ACTN4, ACTR2, ACTR3, ADAM10, ADAMTS4, ADAMTSL1, ADAMTSL3, ADAMTSL4, ADAR, ADCY5, ADD1, ADD3, ADGRE5, ADH1B, ADH5, ADIRF, ADK, AEBP1, AFDN, AFG3L2, AGK, AGO1, AGO3, AGO4, AGPAT5, AGR2, AGRN, AGT, AHCY, AHCYL1, AHCYL2, AHNAK, AHNAK2, AHSA1, AHSG, AIFM1, AIP, AK1, AK2, AK3, AK4, AKAP13, AKAP8, AKR1A1, AKR1C3, ALB, ALDH18A1, ALDH1A2, ALDH1B1, ALDH1L2, ALDH2, ALDH3A2, ALDH5A1, ALDH6A1, ALDH9A1, ALDOA, ALG5, ALOX12B, ALOX15, ALOX5, ALPL, AMBP, AMY1A, ANG, ANGPTL2, ANGPTL6, ANK2, ANKS1A, ANO1, ANO6, ANPEP, ANXA1, ANXA11, ANXA13, ANXA2, ANXA3, ANXA4, ANXA5, ANXA6, ANXA7, AOC1, AOC3, AP1B1, AP1G1, AP1M1, AP2A1, AP2B1, AP2M1, AP3B1, AP3D1, AP3M1, APCS, API5, APMAP, APOA1, APOA2, APOA4, APOB, APOBEC3F, APOD, APOE, APOH, APOL2, APOO, APOOL, APPL1, APRT, AQP1, ARAF, ARCN1, ARF1, ARF3, ARF4, ARF5, ARF6, ARFGEF2, ARG1, ARHGAP1, ARHGAP12, ARHGAP18, ARHGAP25, ARHGDIA, ARHGEF1, ARHGEF18, ARHGEF6, ARHGEF7, ARID1A, ARL6IP1, ARL6IP5, ARL8A, ARL8B, ARMCX3, ARPC1A, ARPC1B, ARPC2, ARPC4, ARPC5, ARRDC1, ASAH1, ASCC3, ASPH, ASPN, ASS1, ATAD1, ATAD3A, ATAD3B, ATG9A, ATIC, ATL3, ATP11B, ATP13A1, ATP1A1, ATP1B1, ATP1B3, ATP2A2, ATP2A3, ATP2B1, ATP2B4, ATP2C1, ATP4A, ATP4B, ATP5F1A, ATP5F1B, ATP5F1C, ATP5F1D, ATP5F1E, ATP5ME, ATP5MG, ATP5PB, ATP5PD, ATP5PO, ATP6AP1, ATP6V0A1, ATP6V0D1, ATP6V1A, ATP6V1B2, ATP6V1C1, ATP8B1, ATXN2L, AZGP1, AZU1, B2M, B4GALNT2, BAG2, BAG3, BANF1, BASP1, BAZ1B, BCAM, BCAP29, BCAP31, BCAS3, BCR, BDH1, BGN, BLMH, BLVRA, BLVRB, BMPER, BOP1, BPIFA2, BPNT2, BRIX1, BSG, BUB3, BZW1, C1QA, C1QB, C1QC, C1QTNF2, C1QTNF5, C1QTNF7, C1S, C3, C4A, C4B, C4BPA, C5, C6, C7, C8A, C8B, C9, CA4, CACNA2D1, CACYBP, CAD, CALD1, CALML5, CALR, CAMK2A, CAMK2D, CAMK2G, CAMP, CAND1, CANX, CAP1, CAPN1, CAPN2, CAPN5, CAPN7, CAPNS1, CAPRIN1, CAPZB, CARD19, CARMIL1, CASP1, CASP14, CAT, CAV1, CAVIN1, CAVIN3, CC2D1A, CCAR1, CCAR2, CCDC127, CCDC47, CCDC6, CCL19, CCPG1, CCT2, CCT3, CCT4, CCT5, CCT6A, CCT7, CCT8, CD14, CD151, CD163, CD209, CD38, CD44, CD46, CD47, CD48, CD5, CD53, CD55, CD59, CD63, CD74, CD9, CDC37, CDC42, CDC42BPB, CDC50A, CDC5L, CDCP1, CDH1, CDH17, CDK1, CDK11A, CDK11B, CDS2, CDSN, CEACAM5, CEACAM6, CEBPB, CEMIP, CEMIP2, CENPB, CEP128, CEP135, CEP250, CERS2, CERS6, CES2, CETN1, CETN2, CFAP57, CFB, CFH, CFHR1, CFHR5, CFL1, CGAS, CGN, CHCHD3, CHD1L, CHD4, CHDH, CHMP1A, CHMP2A, CHMP3, CHMP4A, CHMP4B, CHMP4C, CHP1, CHRD, CHTF18, CILP, CIRBP, CISD1, CISD2, CISD3, CKAP4, CKAP5, CLCA1, CLCN7, CLDN3, CLDN4, CLIC1, CLIC2, CLIC4, CLIC5, CLPTM1, CLPX, CLTA, CLTC, CLU, CMA1, CMAS, CMPK1, CNDP2, CNN1, CNN2, CNN3, CNOT1, CNOT12, CNP, CNTN1, CNTNAP1, CNTRL, COA7, COL10A1, COL11A1, COL12A1, COL14A1, COL15A1, COL16A1, COL18A1, COL1A1, COL1A2, COL21A1, COL22A1, COL23A1, COL28A1, COL2A1, COL3A1, COL4A1, COL4A2, COL4A3, COL4A5, COL4A6, COL5A1, COL5A2, COL5A3, COL6A1, COL6A2, COL6A3, COL6A5, COL6A6, COL7A1, COL8A1, COL8A2, COLEC12, COLGALT1, COMT, COPA, COPB1, COPB2, COPG1, COPS2, CORO1A, CORO1B, CORO1C, CORO7, COX20, COX4I1, COX5A, COX5B, COX6B1, COX6C, COX7A2L, COXFA4, CP, CPA3, CPA4, CPB2, CPD, CPNE1, CPNE3, CPT1A, CPT2, CPZ, CR2, CREB1, CRELD1, CRIP2, CRISPLD2, CRLF1, CRMP1, CRNKL1, CRTAC1, CRYAB, CRYZ, CS, CSDE1, CSE1L, CSNK1A1, CSNK2A1, CSNK2A3, CSPG4, CSRP1, CSRP2, CST2, CST4, CST6, CSTA, CSTB, CSTF2, CTBP1, CTBP2, CTCF, CTNNA1, CTNNB1, CTNND1, CTSB, CTSC, CTSD, CTSG, CTSZ, CTTN, CUL4A, CWC22, CXCL13, CXCL14, CXCL17, CYB5R1, CYB5R3, CYBA, CYBB, CYBC1, CYC1, CYFIP1, CYFIP2, CYP27A1, CYP2S1, DAD1, DAG1, DAP3, DARS1, DARS2, DAZAP1, DBNL, DCD, DCK, DCLK1, DCN, DCTN1, DCXR, DDOST, DDX1, DDX17, DDX18, DDX19A, DDX19B, DDX21, DDX24, DDX27, DDX39A, DDX3X, DDX46, DDX5, DDX50, DDX6, DECR1, DECR2, DEFA1, DEFA3, DEFA5, DEK, DES, DGAT1, DGLUCY, DHCR7, DHRS1, DHRS2, DHRS7, DHRS7B, DHX15, DHX9, DIAPH1, DIP2C, DIS3, DLAT, DLD, DLGAP4, DLST, DMAP1, DMBT1, DMD, DNAJA2, DNAJA3, DNAJB1, DNAJB4, DNAJC11, DNAJC19, DNAJC5, DNM1L, DNM2, DNTTIP1, DOCK10, DOCK2, DOCK7, DOCK8, DOCK9, DPEP1, DPM1, DPP4, DPT, DPYSL2, DPYSL3, DSC1, DSG1, DSG2, DSP, DSTN, DTNA, DTX3L, DYNC1H1, DYNC1LI2, DYNLL1, DYNLL2, DYSF, ECH1, ECM1, EDC4, EDF1, EDIL3, EEA1, EEF1A1, EEF1D, EEF1E1, EEF1G, EEF2, EEFSEC, EFEMP1, EFEMP2, EFHD2, EFL1, EFTUD2, EGFL6, EGFL7, EGFR, EHD1, EHD2, EHHADH, EIF1AX, EIF1AY, EIF2S1, EIF2S2, EIF2S3, EIF3A, EIF3B, EIF3C, EIF3CL, EIF3D, EIF3I, EIF3M, EIF4A1, EIF4A2, EIF4A3, EIF4B, EIF4G1, EIF4G2, EIF4G3, EIF4H, EIF5A, EIF6, ELANE, ELAPOR1, ELAVL1, ELF1, ELMOD2, ELN, ELOB, EMC1, EMC2, EMC3, EMC8, EMD, EMILIN1, EMILIN2, EMILIN3, EML1, EML2, EML4, ENAH, ENO1, ENTPD1, EP300, EPB41, EPB41L1, EPB41L2, EPB41L3, EPCAM, EPHX1, EPPK1, EPRS1, EPS15L1, EPS8L1, EPS8L2, EPS8L3, EPX, ERBB2, ERBB4, ERGIC1, ERLEC1, ERLIN1, ERLIN2, ERMP1, ERN2, ERO1A, ERP44, ESD, ESRP1, ESYT1, ESYT2, ETF1, ETFA, ETFB, ETHE1, EVL, EWSR1, EXOC5, EZR, F10, F11R, F13A1, F2, F9, FABP1, FABP5, FAF2, FAM120A, FAP, FARP2, FASN, FASTKD4, FASTKD5, FBL, FBLIM1, FBLN1, FBLN2, FBLN5, FBLN7, FBN1, FBN2, FBN3, FCGBP, FCGRT, FCRL5, FEN1, FERMT1, FERMT2, FERMT3, FGA, FGB, FGF2, FGG, FGL2, FH, FHL1, FHL2, FHL3, FILIP1L, FKBP11, FKBP4, FKBP8, FLG, FLG2, FLII, FLNA, FLNB, FLNC, FLOT1, FLOT2, FLT1, FMNL1, FMNL2, FMNL3, FMO3, FMOD, FN1, FOLR2, FOXK1, FRK, FSCN1, FTL, FTSJ3, FUBP1, FUBP3, FUS, FUT8, FYCO1, G6PD, GABPA, GAK, GAL3ST4, GALNT1, GALNT2, GALNT3, GALNT4, GALNT7, GANAB, GAPDH, GAPVD1, GARS1, GART, GATAD2A, GC, GCLC, GCN1, GDI2, GFM1, GFPT1, GGCT, GGH, GGT5, GHITM, GIMAP1, GIMAP5, GIPC1, GIT2, GKN1, GKN2, GLG1, GLIPR2, GLUD1, GLYR1, GMDS, GMEB2, GMPPB, GMPS, GNA11, GNAI2, GNAI3, GNAS, GNB1, GNB2, GNG12, GNL3, GOLGA2, GOLGA3, GOLGB1, GOLIM4, GOLM1, GOLM2, GOLPH3L, GOPC, GOT2, GPA33, GPAA1, GPD2, GPHRA, GPHRB, GPI, GPR108, GPRC5A, GPX2, GPX4, GPX8, GRB7, GREM1, GRIN2A, GRPEL1, GSDMD, GSN, GSPT1, GSR, GSTO1, GSTP1, GTF2I, GTF3C1, GTPBP1, GTPBP4, GZMA, GZMH, GZMK, H1-0, H1-10, H1-2, H1-3, H1-4, H1-5, H2AC11, H2AC12, H2AC14, H2AC18, H2AC21, H2AC25, H2AC4, H2AC6, H2AC7, H2AX, H2AZ1, H2AZ2, H2BC11, H2BC12, H2BC13, H2BC14, H2BC15, H2BC17, H2BC18, H2BC21, H2BC26, H2BC3, H2BC4, H2BC5, H2BC9, H3-3A, H3-4, H3C1, H3C15, H4C1, HACD3, HACL2, HADH, HADHA, HADHB, HAL, HAPLN1, HAPLN3, HARS2, HBA1, HBB, HCFC1, HCLS1, HDAC1, HDAC2, HDGF, HDGFL3, HDHD5, HDLBP, HFE, HGS, HIBCH, HIP1R, HK1, HK2, HKDC1, HLA-A, HLA-B, HLA-C, HLA-DPA1, HLA-DPB1, HLA-DQA1, HLA-DQB1, HLA-DRA, HLA-DRB1, HLA-DRB3, HLA-DRB4, HLA-DRB5, HM13, HMCN2, HMGA1, HMGB1, HMGCS2, HMGN1, HMGN2, HNRNPA0, HNRNPA1, HNRNPA2B1, HNRNPA3, HNRNPC, HNRNPCL1, HNRNPD, HNRNPDL, HNRNPF, HNRNPH1, HNRNPH3, HNRNPK, HNRNPL, HNRNPLL, HNRNPM, HNRNPR, HNRNPU, HNRNPUL1, HNRNPUL2, HP, HP1BP3, HPCAL1, HPX, HRAS, HRG, HRNR, HSD17B10, HSD17B11, HSD17B12, HSD17B4, HSP90AA1, HSP90AB1, HSP90B1, HSPA1A, HSPA1B, HSPA1L, HSPA2, HSPA4, HSPA5, HSPA8, HSPA9, HSPB1, HSPB6, HSPD1, HSPE1, HSPG2, HSPH1, HTATSF1, HTRA1, HTRA3, HUWE1, HVCN1, HYOU1, IARS1, IARS2, IBA57, ICAM1, ICAM3, IDE, IDH1, IDH2, IDH3A, IDH3B, IDH3G, IFI16, IFIT3, IGF2R, IGFBP3, IGFBP5, IGL, IGLL5, IKBIP, IKBKB, IL16, IL17REL, IL4I1, ILF3, ILK, IMMT, IMPDH2, INF2, IPO4, IPO7, IQGAP1, IQGAP2, IQGAP3, IQSEC1, IRAG1, IRF2, IRF2BP1, IRF9, ISG15, ITGA1, ITGA11, ITGA2, ITGA3, ITGA5, ITGA6, ITGA7, ITGA8, ITGA9, ITGAL, ITGAM, ITGAV, ITGAX, ITGB1, ITGB2, ITGB4, ITIH1, ITIH2, ITIH3, ITIH4, ITIH5, ITLN1, ITM2C, ITPR1, ITPR2, ITPR3, ITSN1, IVD, JAK1, JCHAIN, JUP, KANK2, KARS1, KCTD12, KCTD14, KDELR1, KDELR2, KHDRBS1, KHSRP, KIAA1217, KIAA2013, KIF13B, KIF23, KIF2A, KIF5B, KIRREL1, KLC1, KLC2, KLC4, KLK11, KLKB1, KNDC1, KNG1, KPNA1, KPNA6, KPNB1, KPRP, KRAS, KRR1, KRT1, KRT10, KRT12, KRT13, KRT14, KRT15, KRT16, KRT17, KRT18, KRT2, KRT20, KRT23, KRT3, KRT31, KRT34, KRT4, KRT5, KRT6A, KRT6B, KRT6C, KRT7, KRT75, KRT76, KRT77, KRT78, KRT79, KRT8, KRT80, KRT84, KRT86, KRT9, KTN1, LAMA1, LAMA2, LAMA3, LAMA4, LAMA5, LAMB1, LAMB2, LAMB3, LAMC1, LAMC2, LAMP1, LANCL1, LAP3, LARS1, LASP1, LBR, LCLAT1, LCN1, LCP1, LDB3, LDHA, LEFTY1, LEFTY2, LEMD2, LEMD3, LETM1, LFNG, LGALS1, LGALS3, LGALS3BP, LGALS4, LGALS7, LGALS8, LGALS9, LGI4, LIG1, LIG3, LIMA1, LIMD1, LIMS1, LIPF, LMAN1, LMAN2, LMF2, LMNA, LMNB1, LMNB2, LMO7, LMOD1, LNPEP, LNPK, LOC102723407, LONP1, LOXL1, LOXL2, LPCAT1, LPCAT2, LPCAT3, LPP, LRP1, LRPPRC, LRRC59, LSM14A, LTBP1, LTBP2, LTBP3, LTBP4, LTF, LUC7L2, LUM, LYN, LYPLAL1, LYZ, M6PR, MACF1, MACROH2A1, MACROH2A2, MAFA, MAGT1, MAL2, MAMDC2, MAOA, MAOB, MAP1B, MAP2K3, MAP4, MAP4K4, MAPK14, MAPRE1, MAPRE2, MAPRE3, MARS1, MAT2A, MATN2, MATR3, MBD2, MBNL1, MBNL2, MBOAT7, MCAM, MCCC1, MCM3, MCM4, MCM5, MCM7, MCU, MDH1, MDH2, MDN1, MECP2, MEGF6, METRNL, MFAP2, MFAP4, MFAP5, MFGE8, MFN2, MGAT1, MGP, MGST1, MGST2, MGST3, MIA3, MICAL1, MICALL1, MICALL2, MISP, MLEC, MLH1, MMP1, MMP12, MMP14, MMP19, MMP23B, MMP28, MMRN1, MMRN2, MNDA, MOGS, MPC2, MPG, MPO, MPRIP, MRC1, MROH1, MRPL11, MRPL19, MRPL22, MRPL3, MRPL58, MRPS11, MRPS15, MRPS18A, MRPS22, MRPS5, MSH2, MSN, MT-CO2, MT-ND4, MT-ND5, MTA1, MTA2, MTARC2, MTCH1, MTCH2, MTDH, MTHFD1, MTHFD1L, MTIF2, MUC13, MUC2, MUC5AC, MUC5B, MUC6, MUC7, MUCL1, MVP, MX1, MX2, MXRA5, MYADM, MYBBP1A, MYCBP2, MYH10, MYH11, MYH14, MYH9, MYL12A, MYL12B, MYL6, MYL9, MYLK, MYO18A, MYO1A, MYO1B, MYO1C, MYO1D, MYO1E, MYO1F, MYO1G, MYO5A, MYO5B, MYO5C, MYO6, MYO7B, MYO9B, MYOF, NACA, NAMPT, NBAS, NCEH1, NCF1, NCF2, NCF4, NCKAP1, NCLN, NCOA5, NCSTN, NDUFA13, NDUFA2, NDUFA5, NDUFA7, NDUFA8, NDUFA9, NDUFAF2, NDUFB10, NDUFB11, NDUFB3, NDUFB4, NDUFB5, NDUFB6, NDUFB7, NDUFB9, NDUFC2, NDUFS1, NDUFS2, NDUFS3, NDUFS4, NDUFS5, NDUFS6, NDUFS7, NDUFV1, NDUFV2, NECAP2, NEFH, NEGR1, NES, NEXN, NFATC2, NFIA, NFIB, NFIC, NFKB1, NFXL1, NIBAN1, NIBAN2, NID1, NID2, NIPSNAP2, NMD3, NME1, NME2, NME3, NMT1, NNT, NOC2L, NOMO1, NOMO2, NOMO3, NONO, NOP56, NOP58, NOSIP, NOSTRIN, NOTCH3, NPEPPS, NPM1, NPNT, NRAS, NRF1, NSDHL, NSF, NSFL1C, NSUN2, NT5E, NTMT1, NTPCR, NUB1, NUCB1, NUCKS1, NUCLEOLIN, NUDCD1, NUDT16L1, NUMA1, NUMBL, NUP160, NUP210, NUP88, NUP93, NUP98, OAS2, OAS3, OAT, OCIAD1, OCIAD2, ODF2, ODR4, OFD1, OGDH, OGN, OGT, OLA1, OLFM4, OLFML1, OLFML3, OPA1, OPTN, OTUB1, OXSR1, P2RX4, P4HA1, P4HB, PA2G4, PABPC1, PABPC4, PABPC5, PACSIN2, PAK1, PAK2, PAK3, PALLD, PAPLN, PAPOLG, PAPSS1, PAPSS2, PARK7, PARP1, PARP10, PARP12, PARP14, PARP4, PARP9, PARVA, PBRM1, PCBP1, PCBP2, PCBP3, PCCA, PCK2, PCMT1, PCNT, PCOLCE, PCYOX1, PCYT1A, PDCD11, PDCD6, PDCD6IP, PDHA1, PDHB, PDHX, PDIA3, PDIA4, PDIA6, PDLIM1, PDLIM3, PDLIM4, PDLIM5, PDLIM7, PDS5B, PDXDC1, PEX11B, PEX14, PFKFB1, PFKL, PFKM, PFKP, PFN1, PGA3, PGA4, PGA5, PGAM5, PGC, PGD, PGK1, PGM5, PGRMC1, PGRMC2, PHB1, PHB2, PHF8, PHGDH, PHLDB1, PICK1, PIGQ, PIGR, PIGS, PIGT, PIP, PITRM1, PKM, PKN2, PKP1, PKP2, PKP3, PLA2G2A, PLD1, PLEC, PLEKHA2, PLG, PLIN4, PLOD1, PLOD3, PLP2, PLPP3, PLS1, PLS3, PLXNB2, PML, PMM2, PMPCB, PNKP, PNN, PODN, PODXL, POF1B, POLR2A, POLR2B, POLR2C, PON2, POR, POSTN, PPIA, PPIB, PPID, PPL, PPP1CA, PPP1CB, PPP1CC, PPP1R12A, PPP1R12B, PPP1R7, PPP2R1A, PPP2R5D, PRDX1, PRDX2, PRDX4, PRDX6, PREB, PRELP, PRG2, PRG3, PRH1, PRKAA1, PRKACB, PRKAG1, PRKAR1A, PRKAR2A, PRKAR2B, PRKCA, PRKCB, PRKCD, PRKCSH, PRKDC, PRKG1, PRMT1, PRMT5, PRPF40A, PRPF6, PRPF8, PRPH, PRPS2, PRSS1, PRSS3, PRXL2A, PSAP, PSIP1, PSMA4, PSMA6, PSMB1, PSMB5, PSMB8, PSMC1, PSMC2, PSMC4, PSMC5, PSMC6, PSMD11, PSMD12, PSMD13, PSMD3, PSMD4, PSME1, PSME2, PSPC1, PTBP1, PTCD3, PTGES3, PTGFRN, PTK2, PTP4A1, PTP4A2, PTPN23, PTPN6, PTPRC, PTX3, PUF60, PURA, PXDN, PXK, PXN, PYGB, PYGL, QARS1, QKI, QSOX1, RAB10, RAB11A, RAB11B, RAB13, RAB14, RAB1A, RAB1B, RAB21, RAB22A, RAB25, RAB27B, RAB2A, RAB35, RAB3D, RAB5A, RAB5B, RAB5C, RAB6A, RAB7A, RAB8B, RABGAP1, RAC1, RAC2, RACGAP1, RACK1, RAD21, RAD23B, RAD50, RAF1, RAI14, RALA, RALY, RAN, RANBP1, RANBP2, RAP1A, RAP1B, RAP2B, RARRES2, RARS1, RASSF2, RAVER1, RBM12, RBM12B, RBM14, RBM17, RBM4, RBM47, RBM4B, RBMX, RBPMS, RCC2, RCN1, RDH11, RDH14, RDX, RECQL, REEP5, REG1A, REG1B, REG3A, REG4, RELA, RFC5, RFT1, RFX1, RHOA, RHOB, RHOG, RHOT2, RHPN2, RIGI, RIPOR3, RNASE2, RNASE3, RNASE4, RNF213, RNH1, ROCK1, ROCK2, RPA1, RPL10, RPL10A, RPL11, RPL12, RPL13, RPL13A, RPL14, RPL15, RPL17, RPL18, RPL18A, RPL19, RPL21, RPL22, RPL23, RPL23A, RPL24, RPL26, RPL26L1, RPL27, RPL27A, RPL28, RPL29, RPL3, RPL30, RPL31, RPL34, RPL35, RPL35A, RPL36A, RPL36AL, RPL37A, RPL38, RPL4, RPL5, RPL6, RPL7, RPL7A, RPL8, RPL9, RPLP0, RPN1, RPN2, RPRD1B, RPS10, RPS11, RPS12, RPS13, RPS14, RPS15A, RPS16, RPS17, RPS18, RPS19, RPS2, RPS20, RPS23, RPS24, RPS25, RPS27, RPS27A, RPS27L, RPS29, RPS3, RPS3A, RPS4X, RPS5, RPS6, RPS6KA1, RPS6KA3, RPS6KA4, RPS7, RPS8, RPS9, RPSA, RRAS, RRBP1, RRM1, RRP12, RSL1D1, RSU1, RTCB, RTKN, RTN4, RTRAF, RUVBL1, RUVBL2, S100A10, S100A11, S100A13, S100A4, S100A6, S100A7, S100A8, S100A9, SACM1L, SAFB, SAMHD1, SAMM50, SAP18, SARS1, SBDS, SBF1, SBSN, SBSPON, SCAMP4, SCARB2, SCCPDH, SCP2, SCYL1, SDCBP, SDHA, SEC11C, SEC13, SEC16A, SEC22B, SEC23A, SEC23B, SEC23IP, SEC24A, SEC24B, SEC24C, SEC24D, SEC31A, SEC61A1, SEC61B, SEC62, SEC63, SELENBP1, SEMA3B, SEPTIN10, SEPTIN11, SEPTIN2, SEPTIN6, SEPTIN7, SEPTIN8, SEPTIN9, SERPINA1, SERPINA12, SERPINA3, SERPINA4, SERPINB1, SERPINB12, SERPINB3, SERPINB4, SERPINB5, SERPINB6, SERPINC1, SERPIND1, SERPINE2, SERPINF1, SERPINF2, SERPING1, SERPINH1, SET, SF1, SF3B1, SF3B2, SF3B3, SFN, SFPQ, SFRP2, SFRP4, SFXN1, SFXN3, SGCB, SGCD, SGPL1, SH3GL1, SH3GLB2, SH3PXD2B, SHMT2, SIGLEC1, SIK3, SIN3A, SKIC3, SLC12A2, SLC12A7, SLC1A5, SLC25A1, SLC25A10, SLC25A11, SLC25A12, SLC25A13, SLC25A20, SLC25A22, SLC25A24, SLC25A3, SLC25A4, SLC25A5, SLC25A6, SLC27A4, SLC2A1, SLC30A5, SLC33A1, SLC3A2, SLC44A2, SLC4A1, SLC5A1, SLC75A1, SLFN11, SLFN5, SLK, SLMAP, SLPI, SMAP1, SMAP2, SMARCA2, SMARCA4, SMARCA5, SMARCC2, SMARCD2, SMARCE1, SMC1A, SMC3, SMCHD1, SMPD4, SMTN, SNAP23, SND1, SNRNP200, SNRPA1, SNRPB, SNRPD2, SNRPD3, SNRPN, SNTB1, SNTB2, SNU13, SNW1, SNX1, SNX17, SNX18, SNX2, SNX27, SNX3, SNX6, SNX8, SNX9, SOD2, SON, SORBS1, SORBS2, SORBS3, SPART, SPCS2, SPCS3, SPG7, SPI1, SPINT2, SPON1, SPRR3, SPTAN1, SPTBN1, SPTBN4, SPTLC1, SQOR, SRC, SRCAP, SRI, SRP14, SRP68, SRP72, SRP9, SRPRA, SRPRB, SRPX, SRRT, SRSF1, SRSF2, SRSF3, SRSF6, SRSF7, SRSF8, SSBP1, SSR1, SSR4, SSRP1, ST13, STAB1, STAT1, STAT2, STAT3, STAT5B, STAT6, STIP1, STK26, STK3, STK39, STK4, STOM, STOML2, STON1, STT3A, STT3B, STX12, STX4, STX5, STX7, STXBP2, SUCLA2, SUCLG1, SUCLG2, SUGT1, SULF1, SUN1, SUN2, SUPT16H, SUPT5H, SUSD2, SVIL, SYK, SYNCRIP, SYNGR2, SYNM, SYNPO2, SYTL1, SYTL2, TACC1, TAF15, TAGLN, TAGLN2, TALDO1, TAOK2, TAP1, TAP2, TAPBP, TARDBP, TARS1, TARS2, TBC1D4, TBC1D9B, TBL1XR1, TBL2, TBPL1, TBXAS1, TCERG1, TCIRG1, TCP1, TECR, TELO2, TES, TEX264, TF, TFAM, TFAP4, TFG, TFRC, TGFB1, TGFB1I1, TGFBI, TGM1, TGM2, TGM3, THBS1, THBS2, THBS4, THEM6, THOC2, THRAP3, THSD4, TIA1, TIAL1, TIMM21, TIMP1, TIMP3, TINAGL1, TJP1, TJP2, TJP3, TKT, TLK1, TLN1, TLN2, TM9SF2, TM9SF3, TM9SF4, TMBIM1, TMCO1, TMED10, TMED2, TMED4, TMED7, TMED9, TMEM109, TMEM11, TMEM126A, TMEM176B, TMEM205, TMEM214, TMEM245, TMEM33, TMEM43, TMEM87A, TMPO, TMT1A, TMT1B, TMX1, TMX2, TMX3, TNC, TNFRSF6B, TNPO1, TNS1, TNS2, TNS3, TNS4, TNXB, TOLLIP, TOMM20, TOMM40, TOMM70, TOP1, TOP2A, TOP2B, TOR4A, TP53RK, TPI1, TPM1, TPM2, TPM3, TPM4, TPP1, TPR, TPSAB1, TPSB2, TRAF3IP3, TRAP1, TRIM22, TRIM25, TRIM28, TRIM47, TRIOBP, TRIP11, TRIP12, TRIP6, TRIQK, TRMT10C, TRPM4, TRRAP, TSC2, TSFM, TSLIG3B, TSPAN8, TSPO, TTLL12, TTN, TTR, TUBA1A, TUBA1B, TUBA4A, TUBB, TUBB2A, TUBB2B, TUBB3, TUBB4A, TUBB4B, TUBB6, TUFM, TXLNA, TXN, TXNDC5, U2AF2, UACA, UBA1, UBE2D2, UBE2D3, UBE2M, UBE2V1, UBE3A, UBR4, UBTF, UFL1, UGDH, UGGT1, UGP2, UMPS, UNC45A, UPF1, UQCRB, UQCRC1, UQCRC2, UQCRFS1, UQCRH, UQCRHL, UQCRQ, USO1, USP14, USP24, USP5, USP7, USP9X, UTRN, VAMP7, VAPA, VAPB, VARS1, VASP, VAT1, VAV1, VAV2, VCAN, VCL, VCP, VDAC1, VDAC2, VDAC3, VIL1, VILL, VIM, VKORC1, VPS13C, VPS26A, VPS33A, VPS35, VPS37B, VPS4A, VTN, VWA1, VWA8, VWF, WDR1, WDR11, WDR37, WDR44, WDR5, WDR7, WDR77, WFS1, WNK1, WNT2B, WNT4, XPO1, XRCC1, XRCC5, XRCC6, XRN1, XRN2, YARS1, YBX1, YES1, YKT6, YOD1, YTHDC2, YTHDF1, YTHDF2, YTHDF3, YWHAB, YWHAE, YWHAG, YWHAH, YWHAQ, YWHAZ, ZC3H11A, ZC3HAV1L, ZG16, ZG16B, ZHX2, ZMPSTE24, ZMYM3, ZNF207, ZNF638, ZYX
Column: mmc2.xlsx-Table_S7_List_of_prot_in_Set1-Unnamed_1

Paper: PMC11526087 (part 1 of 2)
